Paper: PMC8162057
Gene lists read by software from the paper's tables and supplementary files (Rummagene). Names were converted to human gene symbols, whatever the organism studied; row order is not kept.

Column: Table_1.XLSX-SuppTable4-Mammal_gene
Caption: were tested with the one-tailed t-test. The sequence of the primers is provided in **Supplementary Table 10**  Sequence of the primers for the validation by qRT-PCR  Click here for additional data file
Genes (11): HMGCR HMGCS1 SQLE TM7SF2 HSD17B7 FDFT1 FDPS DHCR7 EBP DHCR24 CYP51A1
